Paper: PMC13570283
Gene lists read by software from the paper's tables and supplementary files (Rummagene). Names were converted to human gene symbols, whatever the organism studied; row order is not kept.

Column: v1.xml-Table_1-Growth_factor
Genes (30): BMP4 BMPR1A CLCF1 CSF1 FGF1 FGF2 FN1 GAS6 GDF11 GRN IGF2 IL11 JAG1 L1CAM LAMC1 LIF MDK MIF MMP2 PDGFB PDGFC PLAUR PTN SPP1 TGFB1 TGFB2 TGFB3 THBS1 THY1 TNC

Column: v1.xml-Table_1-Unnamed_2
Genes (15): ALK AXL BMP8B BMPR2 CD46 EGFR IGF1R IL6ST ITGAV LIFR LRP1 PDGFRA SLC7A1 TGFBR1 TNFRSF1B
